Paper: PMC12048561
Gene lists read by software from the paper's tables and supplementary files (Rummagene). Names were converted to human gene symbols, whatever the organism studied; row order is not kept.

Column: 41598_2025_99248_MOESM1_ESM.docx-4-Predictor_Variable
Genes (6): IL10 CCL2 PTX3 IL18 CXCL10 IL6
